Paper: PMC8443557
Gene lists read by software from the paper's tables and supplementary files (Rummagene). Names were converted to human gene symbols, whatever the organism studied; row order is not kept.

Column: 41467_2021_25487_MOESM6_ESM.xlsx-SD3-Unnamed_1
Caption: Cluster 1, but not clusters 2 and **3**  Supplementary Data 3
Genes (51): PENK, ROBO4, DNAJB11, HBB, ANK3, RPL41, CAMK2G, HSPA8, MRPL41, CAMK2D, CPE, GM2A, UVRAG, MAL, CD63, CORT, PSMC5, CGRRF1, CAMK2N1, RPS19, HMGCS1, PCP4, NTSR2, LPAR1, YWHAB, NDUFA1, PPP2R5C, QSOX1, CLDN11, ANXA5, MAP4K4, MED28, TNNC1, PDK1, H1-0, TFE3, TCEAL1, UBL7, DDT, ACAA2, ARL6IP5, CCDC28A, CCK, CALR, MOBP, MLF2, SDC4, MBP, NPY, PLP1, AIG1

Column: 41467_2021_25487_MOESM5_ESM.xlsx-SD2-Supplementary_Data_2_-_List_of_affected_genes_in_VPA-exposed_marmosets_with_the_module_and_modulation_data_in_human_ASD_Parikshak_et_al_2016
Caption: genes were substantially low at 0 M (Fig. 4c). The logFC values of cluster **2**  Supplementary Data 2
Genes (206): LGALS8, MTMR9, ARL10, CSDE1, ZNF518B, ZFP14, PLCB1, CTTNBP2NL, CDKL1, RNASEH1, DFFA, MYO9A, KALRN, CENPP, HMGCR, ADAM10, MRPS30, LUZP2, GRIA1, AGFG1, ASNS, ST6GAL2, TMOD3, ABI2, RBMS1, EFR3A, IDI1, DNAJC7, IGF1, GGPS1, LEPROT, TRERF1, BNIP3L, SLC1A2, LRRTM1, KCNB2, PHF3, NTRK2, MINDY2, MARCHF1, ARIH1, NECAB1, GLG1, MDGA2, TMEM170A, PPP1R9A, MSH3, PTPRE, MARCHF5, ZBTB10, NOB1, EDNRB, PNPLA3, BDP1, VPS36, FIP1L1, ZNF639, GRM5, TAOK1, NUP155, MAPRE2, GFOD1, MEF2A, DCAF7, CTR9, SLC2A6, TNIK, STT3B, KCTD20, ITSN2, ANKS1B, PCM1, RSL1D1, ZMYND11, XKR4, PDE1A, RO60, ASXL3, RGS7BP, TGFB2, CSNK1A1, XPA, VPS50, PDS5B, KIF3A, VHL, GAL, GIPC2, DIPK1A, GNPTAB, FNIP2, BPTF, STXBP5, PDZD8, TADA2A, ANKRD17, SETD5, THRAP3, AGAP1, PDCD6IP, CERS6, MAPK6, INSIG1, MEF2C, CHD2, PANK3, PPP4R2, HACD2, SNRPD3, TNPO1, RAB10, ZC3H14, MRPS33, MPHOSPH8, TNKS2, SYAP1, SF3B1, RPF2, PAPOLA, RC3H2, ZC3H6, NOLC1, SYT16, WBP11, KIF5C, THSD7A, MMUT, ATG12, PDE8B, SPTBN1, IPO7, TMF1, NUCKS1, UBXN4, TULP4, NRXN1, SLK, KBTBD7, DIMT1, TPM4, ZC3H13, TSPAN5, PEX11A, N4BP2L2, HECW1, ZKSCAN1, SLC30A9, TTBK2, KLHL5, LARP1B, DHCR7, AGPAT5, SBF2, ARK2C, NSD3, GOLIM4, IQGAP1, ERO1A, CHRM3, HDGF, LSAMP, LTN1, CCNT1, THOC2, TMBIM6, TRIM2, DNAJC3, CACNB4, CNOT6L, CFI, FZD3, USP16, DOK6, POLG, ATXN1, CRYL1, CELF2, ITGB1, ESF1, TMCO1, ASB8, NAPG, TRIM33, ZC2HC1A, SNAPC3, NEDD4L, KRR1, LIMS1, NRG3, RALGPS2, PREX2, MT-ND5, CALM1, DAAM1, CLVS2, MDM4, ALKBH8, TBC1D23, PITPNC1, CBX5, MAPK8, ZNF462, CNTN1, GABRB3, MCTP1, KIAA0408

Column: 41467_2021_25487_MOESM5_ESM.xlsx-SD2-Unnamed_11
Caption: genes were substantially low at 0 M (Fig. 4c). The logFC values of cluster **2**  Supplementary Data 2
Genes (374): MTHFSD, ANKRD27, GPR22, ZMAT4, NDC1, AKR1C4, ANAPC5, CLASP2, CCDC97, PPM1E, USPL1, RHOBTB3, SPATA1, GRIN2A, CCDC73, FXN, RPL7L1, RUFY2, PEX11B, BCL11B, TRMT13, GJC1, ABLIM1, MRPL43, VMP1, RIMKLA, ELP1, NPM3, GALNT12, MEMO1, SLC35F1, FASTKD3, PPP4R1, PACC1, TUSC3, CRYM, IMPA1, RPL7A, CDK8, TCEAL7, MKNK1, CABLES2, POLR1F, RERE, RNF144B, NEUROD6, ARL15, COX15, MTPAP, STIL, TFRC, SCN1A, CDC42, TMTC4, SERGEF, PRPF40A, KHDC1, NOVA1, FEZF2, MYBPC1, POLR2G, NSDHL, N4BP2L1, B3GALT2, PSMA5, OVOL2, PUDP, HSD17B7, CLTA, SNCA, KIFC2, RAB33A, SON, SMIM11, TOX, MRPS35, KDM7A, KLHL1, RASSF5, TRIM44, FASTKD2, KYAT3, CRLS1, SERP2, SATB1, IP6K2, NTMT1, EBPL, FABP5, HTR5A, HEBP1, EBP, ZBTB24, SEPTIN4, FRAS1, ADM, OXCT1, INHBB, VAPA, TTC21B, GUF1, SCFD2, PLLP, UCHL5, HSPA2, MKX, NTN4, NALCN, LYSMD2, IQSEC1, GRPEL2, TMSB10, SPHKAP, CDK7, TMEM178A, CLK2, HSD17B10, UBE2G1, TMEM42, NEFM, POLE3, SMYD3, RNPS1, FAM107B, FBXO32, RBM11, EEIG2, CYTH2, TDG, PCDH20, DHCR24, TXNDC16, SYT11, TRAPPC3, SNX24, LRCH1, PMP2, BRCC3, NIPSNAP3A, RNF112, FCMR, AFF2, GLMN, HS3ST4, IQCB1, PCP4, TXN, TMEM106C, CNRIP1, PRICKLE1, SPESP1, WDR77, FAM13B, SLC4A8, NEFH, NARF, ATP5F1C, TMEM163, SAMD5, ANKRD13C, RSAD1, NFASC, BFAR, CASP9, GORASP1, TTC9B, FBXO5, FNBP4, GLRX2, ATRNL1, LDHA, RASGRP1, TM2D2, PPA2, NEFL, EIF4E2, SGSM1, LMNB1, MYCL, GLS, ACTA1, QDPR, TMEM17, NGLY1, TMEM14A, CORO6, PIGW, RAB26, DYNC1LI1, CCDC82, KCNMB4, POGLUT2, SLC25A36, LSM5, TSPAN3, TAF11, UNC13B, RAB1A, ASAP2, TNNC1, PCDHB4, PPP2CA, DNAAF19, KIF3B, NFXL1, HRK, RETREG1, COQ6, PIH1D1, MPZL1, THUMPD2, COG1, NXPH3, SURF1, MRPS28, NT5C3B, PMVK, MRS2, MCU, KLHL14, SNRNP40, NIPAL2, PDK1, SMIM43, COX16, PRPS2, UIMC1, IFT27, DPH5, EXOC1, MED18, LAPTM4B, FAM184A, SH3YL1, MTCP1, DNALI1, ACSS2, MAPK9, FARSB, MAGI1, TUBGCP5, ST3GAL6, PTCD2, TMEM169, ACAT2, PPM1H, SRC, NUDT1, FNDC5, POSTN, KCNA1, ZFYVE21, PDGFA, DIABLO, NRG1, TTC9C, RIT1, PPIE, CAPRIN1, SLC22A15, PCP4L1, HERC3, SLC20A1, FMN2, GPC4, RIT2, MRPL45, DCTN6, SLC25A17, MYO16, ARHGEF10, SH3GL3, CD44, GABBR1, PSMD14, NETO2, FDPS, CAPN7, SQLE, GSTA4, MPPE1, ETV1, CAMK2G, DCLK1, BCAS1, SGSM3, RAD51D, TLE4, PTPN5, IFT22, FEN1, JPT1, NIT2, ABCC5, CDH18, SCARB2, TMEM62, ADPGK, HYLS1, ARHGEF7, SSTR2, METTL21A, B4GALT5, CSTF2T, PLD6, TENT2, NOL11, RAD51AP1, MAD2L1BP, PLP1, CNIH3, SNRPB2, DHX58, MPC1, PRDM15, PROM1, RBM5, PCDHB6, LRP1B, HSPA14, KCNMB2, FDFT1, CYP4X1, LYSMD1, SKA2, CORT, RAMAC, SLBP, RAC3, DNAJC16, MBP, NAP1L2, PXYLP1, BIVM, FEZ1, RSPO3, ESRRG, CEMIP2, DCUN1D2, MPHOSPH6, PTPRD, RBM45, SMAD2, PHTF1, CTTN, ZFAND1, FAM135A, ENPP2, HPRT1, PUS7, MGAT4A, TMEM97, FJX1, DDB2, ZNF420, IER5, PRDX2, GLCCI1, STMN2, JAZF1, UFL1, HRH1, SLC9D1, PER3, SLC39A11, MAL, SVBP, WDR41, TRIT1, SLC44A1, RPRM, TRPM4, SEC62, TFDP1

Column: 41467_2021_25487_MOESM5_ESM.xlsx-SD2-Unnamed_22
Caption: genes were substantially low at 0 M (Fig. 4c). The logFC values of cluster **2**  Supplementary Data 2
Genes (449): ALG14, CADM1, IGFBP7, PALMD, BTBD9, CTSZ, C3, SLC6A20, USP53, ID3, VAMP4, AFF1, SH3RF3, PPP1R12C, STAU1, BANF1, ADGRG6, FAM89A, CD46, ABCA1, MRPS17, TNPO3, TOB2, KCTD4, SGMS1, FN1, RC3H1, MLLT6, HSPA8, RCN1, CLIC4, GRAMD1A, SLCO1A2, NCOR2, H2BC12, SELENOP, RANBP3L, NHS, CTSC, FGL2, CFD, BPNT1, ATP1A2, ITM2A, BBX, GSTP1, RNASE6, APOD, PPFIBP1, WIPF2, CREM, COL12A1, AXL, THOP1, GIT1, LPIN2, KLF2, AMOT, YWHAE, PRPF38B, SYNPO, UBR4, SGK1, GPNMB, NUCB2, MRPL24, PYGM, APBB1IP, KCNG1, PHACTR2, CA2, TMEM100, ZCCHC24, IQSEC2, SLC29A4, NACC1, ALDH1L1, RNH1, PRR7, TFE3, RAMP1, CHORDC1, CAPNS1, OCIAD1, SPRED2, FTSJ3, CSDC2, RBM23, PTGS2, PPM1K, ARHGAP10, TRIM22, ANXA3, ZNF275, FBXO2, PCOLCE, CALD1, LYZ, BMP6, RAVER2, EEF1A2, PGM2, ZNF708, EGR3, ITPKA, CKAP2, MBOAT7, HK2, IFT81, FMOD, LRP3, PDXP, FCGRT, SMARCE1, ABR, MRPL39, PLS3, C2CD2, FHOD3, SH2D5, SLC38A2, NUP93, GLRA3, CAT, RBMS3, TXNIP, CALB1, ESAM, IGF2, LRRTM4, KHDRBS2, OCLN, IFI16, G3BP1, TFB1M, GOLGB1, CTSK, CNKSR3, HPGD, EZR, HSPA1A, NAP1L1, VEGFA, CDH22, ADGRA2, AHNAK, FOXC1, KNDC1, CREB3L2, MYCT1, SLC6A1, MVP, CLU, H3-3B, DDA1, CRH, VCL, APC2, PALD1, FOXQ1, CPNE8, PRKCD, ARB2A, DLGAP4, MIB2, MSN, TM4SF1, POGLUT1, PALLD, DOC2A, TK1, SOX2, ACTL6A, CEBPD, ACO2, EIF5B, ELOVL2, WDR17, SHANK3, ADD3, LITAF, TESK1, TVP23B, BRD4, AHCYL1, CUX2, SLC13A4, RAB13, CCND1, CD58, SYT17, HIPK2, TECR, PTPRF, DPP7, SH2D6, PLSCR4, CCN2, APOC1, ZC3HAV1, UBA1, TAB2, GRIN1, TGFBR2, DUSP12, SAMD4B, CFHR1, CBX7, TP53BP2, FKBP4, CTNS, FAM107A, ZIC2, CCL24, PKD2, PRR13, PTPN13, APLP1, IL13RA1, TREM2, SLC39A12, CELF6, NHSL3, RNF10, FEM1C, CYP46A1, APPL2, SERF2, SRGN, TJP2, KMT5A, CAV2, RNASET2, CX3CR1, FKBP1A, DVL3, CXCL14, EGR2, CACHD1, AKAP17A, ARC, ALDH4A1, FBLN5, BAG3, TNIP1, PDIA4, FBXO30, SPP1, TMEM158, CRIP2, COLEC12, ITPR2, GAS1, DCN, RHOC, HECTD3, MPZL2, GPRIN1, DZIP3, ZBTB20, AKTIP, ANXA2, ATP1B3, NOM1, MCOLN1, PKP2, PNPO, ARHGAP35, ZBTB16, FBXL18, GNAI2, PAFAH1B3, SCPEP1, STK40, GRAMD2B, ZHX2, PPP4R4, XRCC1, CBLL1, IGFBP2, CUX1, ACADVL, PITPNM2, DACT1, RASAL1, AIF1, LRP10, RAPGEFL1, TIMP1, CD99, ITGB5, ABCB1, HM13, SEPTIN5, PGM3, IDH3A, TOR1AIP1, APEH, PPIG, CCT4, RAMP2, DAP, MTHFD1, ASPHD1, SLC16A1, RARRES2, ILK, S100A10, LYVE1, TYRO3, LAPTM5, PRDX5, WFS1, RHOBTB2, RHPN2, ID1, PODXL, ZFP36L1, DUSP1, POU6F1, KLF4, RHBDF2, MYC, PRKCSH, GPC3, NID1, HSPB1, CAVIN2, OSBP2, RDH10, RGS3, CBX6, SGCD, LAMB1, CEMIP, JMJD6, SIPA1L1, SLC2A1, GNG11, TMBIM1, PTGDS, TAFA5, SASH1, IQSEC3, ENG, PHIP, DTNA, SOX9, ANKRD11, AKT1, LCP2, MYLIP, MERTK, PHF11, DAB1, ZIC5, CALCA, CAMK2N2, CYB5R3, SOX12, GAS7, DLGAP2, NECTIN1, NTRK3, VIM, COL4A5, COL6A3, CTSF, CTNND1, SLC5A6, PPM1B, NBL1, RASGRP2, KCNB1, GPX3, STT3A, ANTXR1, CD63, PHKA2, PPP1R16B, SERPINB1, VCAM1, NR2F2, TRPS1, RBPJ, IQGAP2, MED23, MSX1, SDC2, ANXA1, APOE, PROS1, STX8, CCDC125, VTN, CD14, CCDC59, SLC16A4, KCND3, ZNF219, SUMO1, ALDH9A1, FSTL1, RRAGD, CLEC14A, SLMAP, PDK4, SLC16A6, KDR, NHERF1, MAN1A1, SGO2, BCR, CPNE3, MDK, CALB2, ADCY6, DSP, MKLN1, DENND2A, SHC1, BLOC1S1, NPNT, SSPN, CYP2J2, EPHB3, ALDH7A1, RBP4, KCNJ10, RRBP1, ECHDC3, SLCO2B1, ARID1A, ID4, PIK3C2A, WASHC4, BEGAIN, SLC7A1, ADGRB1, LCP1, AKAP12, SLC7A11, F3, SP8, TMEM123, YES1, ANXA11, EPB41L4B, CTSS
